Gene lists read by software from the paper's tables and supplementary files (Rummagene). Names were converted to human gene symbols, whatever the organism studied; row order is not kept.

Genes (1839): VPS18, CABYR, TNNC1, ABTB2, MTCL1, DUSP6, CLCN4, INTS5, LGSN, PRSS2, STXBP1, SCGB2B2, FBXL4, RNF224, PCDHGB7, PLEKHB1, FADS2, NPAS1, RAET1L, ZMAT3, FBXO30, ALCAM, STX6, ARHGAP29, JCAD, SRRM3, PAPSS1, ANKRD16, PDP1, TMCC1, EGLN1, GNPAT, LRRC34, HEBP1, FNDC8, SMIM3, CD276, SRGAP2, HLCS, NAT14, FBXW11, SMLR1, PSTK, IL17RD, DMBX1, DNAJC6, PLIN2, EXOC6B, WDR11, SPIRE1, UGT8, MTR, STK32C, ADAMTS19, SNN, ABI2, LAMC2, EHBP1, GLDC, MMP7, RNF128, ZNF488, PIERCE1, L1CAM, PRSS35, TNFRSF10C, CYP2S1, UBR3, SIGLEC15, CDC14C, LRRN4, EPOP, EEF1A2, PATL1, ILDR2, HILPDA, H3C6, BOP1, CPOX, ANGPTL8, ETV5, DNAJC18, ZFP30, RNF223, AP1M1, CASTOR2, DUOX2, ANOS1, NPNT, ZNF668, PJA1, CTSH, IL1RAP, PLK2, PLXNB3, LMTK3, RAB3B, DKK4, PFKFB3, CNNM1, FCHO1, ZNF790, MAPKBP1, ARHGEF19, CFAP45, PPP1R3F, PITPNC1, CLDN2, NLN, SNTB1, HABP4, EFNB3, STAU1, AP1S3, STK26, BTBD3, CITED4, FAM234A, TFR2, PFKP, TBC1D5, STUM, SLC5A8, MSANTD3, SAMD4A, HES7, SLC7A5, SLC38A3, LSAMP, CMTR2, FGFR2, SRGAP3, WDR93, SLCO4A1, ZNF530, KCNV1, BBS2, SPIN3, CCDC78, PHC2, SLC1A1, DENND5A, DUOXA2, MANBA, NID2, DDX20, ZNF525, LGR5, ZNF416, TMEM132B, CAVIN4, IPO5, SHOX2, YEATS2, LAMC1, ZMYM2, POLR1B, CYSRT1, ACKR4, WNT11, AREG, GSTT2B, EPHA2, ANLN, PPM1H, KHDRBS3, MAPK8IP1, POLR3A, NDRG1, TRAP1, PLPPR2, KICS2, APLN, WNT7A, PTCHD1, LRRC8B, RNF141, SUSD4, UBAP2L, TUBE1, DNASE1, SAMD8, TRIM23, NMNAT2, BICD1, MAP3K7, SERAC1, LYRM9, ZSWIM1, CTXN1, KCTD11, RFWD3, LAMB2, RNF24, HTR1D, SCARB1, ANAPC1, INSIG1, GAL, CALB2, SNCG, LPCAT1, NRN1, SERPINB7, CACNA2D3, LRRC46, MED23, ZFP90, TIGD3, NXPH4, S100A2, FAM86B2, ADAM10, FAM89A, PALD1, KCNJ14, GTF2E1, CIBAR1, KBTBD7, GSDME, ADCY3, CLDN16, ZSCAN22, ANXA10, TINAGL1, SLX4, ZDHHC20, TTLL13, SCML2, DPF2, ANKS6, NBPF20, SYN2, AP3M2, HOMER2, SH3BP4, C1QL1, TMPRSS5, ZNF14, PPP1R2B, CCDC148, CBLN3, VTCN1, IL33, NINL, MTHFD1L, GARNL3, DBP, ZNF616, SCD5, TMEM178B, NFIL3, SLC9B2, URB2, GLTPD2, BOK, ARHGDIG, KPNA5, ENO2, HCAR1, RPRD1B, CCNG1, CLDN12, SMOC1, SLC35D3, LIF, IPO9, DNAH5, GRB14, NUP98, PAQR7, CDON, SAV1, EIF4EBP1, GJC1, ROPN1L, TPST1, NOTCH3, STC2, DDIT4, FOLR1, CYP2U1, SEC14L4, ZNF235, LHFPL7, G3BP1, GREB1L, SOX12, CCDC183, C2CD2, ABCC11, HASPIN, UNC93A, INTS2, TMEM179, TRIM28, RBAK, ZNF311, ONECUT3, SLC22A3, DDX3X, LRIG1, FHL2, SFRP5, NMD3, KLHL21, MTHFD2, SLC22A2, RWDD2A, ALKBH6, GJC3, LDHA, POFUT4, TCEA2, SLC26A9, MTMR12, PACSIN3, PFKM, ZNF559, DOK7, CBX6, EFR3B, ACER2, LOC102724652, RAMP1, TMEM92, WNT7B, FAM171A2, EGLN3, PEX19, INHBB, PHF6, TCF7, GRINA, KLK13, UGT1A4, AGRN, PPFIA4, CALCA, IARS1, UGT1A1, ELOVL5, KIF3C, SFXN1, ABCC10, IQUB, MYLK4, TMOD2, ZKSCAN2, TLL2, ZNF629, TIGD2, PUS7, TMEM9, ZDBF2, PGF, FKTN, ZNF398, DTNB, TUBB4A, PRKCG, CEP72, SLC6A6, GBE1, MIB1, PRAF2, CDKN2A, LHB, DCUN1D3, CLDN9, MAP7D2, TGM1, ZNF234, NEBL, KCNN1, SKAP1, LPO, PLEKHA1, CLSTN2, TMEM198, ABCA13, DEFA5, TBC1D9B, SRXN1, PRR7, KRTAP3-1, CDR2L, GAST, DDHD1, KRT16, WWC1, NECTIN4, TMEM25, PEG10, KCNH1, TTC12, GEM, CREG2, STRIP2, GNB1L, FAM131B, HOXB9, PITRM1, SIX2, VPS37D, VWA2, KCNMB4, EPHA1, TH, RAC3, LRP4, IGSF9B, UBE2O, PSTPIP2, MYO15A, GABRP, GGA2, HEMK2, RRP1B, BACH1, CIMAP3, NR1D2, NTRK2, PCSK9, POLD1, ZNF670, NTF4, ULBP1, ZCCHC12, HOMER1, KLK8, PRSS1, GALNT18, PCYOX1, IGF2BP3, DSC3, BTAF1, ETS2, CALB1, GLS, MYT1, MLXIPL, RAP2B, CSE1L, PIKFYVE, CA9, C5orf46, RIPPLY3, NLGN2, POLH, CYP1B1, CLPB, CCDC127, IFT70A, PTPN11, KAT7, GPATCH2L, STK39, DRD2, MINPP1, TTC9, CDKL5, PRAME, MYO18B, FAM169A, FRMD6, GNA12, SUPT3H, EXTL1, PAM, UBTD1, NQO1, AASDHPPT, FAM186B, MEAK7, ABCC2, DLL3, VWCE, SSC4D, WDR36, F2R, TPD52L1, COLGALT2, SHISA8, ZNF281, SP4, NAP1L1, KRT75, MYOF, NRTN, ZNF132, CXCL16, NUMBL, SRR, MORC4, GGN, TTI2, PHLDA3, NOMO1, HLTF, PTK2, GPR157, KREMEN2, TMEM184B, TNKS, GPLD1, KIFC3, CEP68, PDLIM4, EPB41L2, HSPA4L, FLNC, TMEM132A, TTPAL, CCDC28B, NT5C3B, JPT2, ZNF589, ZC3H10, WASF3, PPARG, FZD9, FADS1, CCDC170, IFIT5, TMEM139, QPCT, SLC30A3, FUT1, ZNF805, FYTTD1, TTI1, ZNF449, FAM3B, CFAP70, OBSCN, HSF2, RAB11FIP5, CEP85, GFAP, HMG20A, AQP6, OBI1, NAA80, TSPAN5, STAM, LY6D, SYBU, PKIA, EFNA3, PHGDH, DOCK3, FOXQ1, FSCN2, ZKSCAN8, DUSP9, CBX8, TNS4, CCDC85B, VAT1, ZBTB33, CSRNP2, ATP11A, MMP1, ANKEF1, AK4, SPNS2, TIMELESS, PNMA2, ZFP2, TXNRD1, FABP6, NMUR2, LYZ, SUN1, TRPC4AP, NCS1, RSPH4A, PGK1, SCG5, PLD6, CBS, PCTP, CYP26A1, KLHL11, DACT1, SYCE3, NUP43, STK33, DEAF1, NOTUM, BTBD1, MLEC, FBXO38, KIF26B, MAOB, DPYSL2, TFAP2A, PPP2R5B, CADM4, DYRK3, PIM1, SPOCD1, FEZF1, PROCR, ZNF155, TM4SF1, AJUBA, TMEM64, ADRA2C, ZNF182, ZNF623, WDR19, ARRDC4, NMU, ZNF596, PSCA, CYP4X1, ELP1, PTPRN2, UPK3A, CHRNG, KLK5, ZNF420, TRIT1, BNIP3L, EREG, FIGNL1, SLC9A3, BICD2, ATP12A, EXOC4, CSF2, CHPF, TDP1, TMEM221, CAMSAP1, SMIM29, SMOX, PTCHD4, VSNL1, KRT6A, SLC5A4, AUNIP, SLCO1B1, HP, LRAT, RADIL, TMEM161A, AP3M1, C1orf216, LRRC8E, PSPH, GRHL1, GEMIN4, ZBTB39, CD109, CERS1, LMCD1, NATD1, PLEKHG4, MAP4K3, NOCT, PUM1, RNF216, MME, UGT1A3, IDE, GART, BTRC, PRRG1, DLG5, TENT4A, ERMP1, IRX2, NRXN3, FZD7, PAICS, TMEM267, FGFRL1, SLC16A1, C5orf24, PARP4, MMP17, DDHD2, KLLN, XKRX, TCN1, RRM2B, ANKRD27, CCDC198, DEGS1, KRTCAP2, SH3TC2, PLOD1, SLC4A8, CAV1, PPP1R3D, SYT12, DOC2B, FGFR1, IGFBP2, INPP5F, PKM, THBS2, ADRA2A, ZKSCAN5, TOP1MT, CYB5D2, PPAT, TANGO6, CYP1A1, DNAI3, GLYATL1, ELP2, SLC7A11, ZNF286A, TSACC, NFE2, METRN, ZNF184, CAD, CHML, PPT1, NCKAP5L, PPM1F, TCAF2, S100A3, ASPNAT, FBXO41, WDR3, SLC2A1, C8orf58, GNS, ELMO2, GAD1, CD70, CXCL11, ZCCHC18, EFNB1, PDE12, NSMF, PCMTD2, TSR1, SLC25A27, GLB1, TGFBI, COPG2, SLC35B2, ZSCAN32, EGFL7, NT5DC4, ITGA5, C2orf66, APBB2, TRIM5, MPP2, KCTD19, ULBP2, OSBPL3, RDH11, ISM2, SERPINE2, PTPN13, PPL, ARHGEF39, SIM2, FZD3, TP73, MALRD1, PIP5KL1, PHKA1, TSEN2, TMEM121B, CFAP74, SLCO1B3, ELFN1, SERPINI1, TNFSF9, NIPSNAP1, ZNF260, GJA3, RLBP1, TYSND1, PLAAT3, SLC16A13, OBP2B, GULP1, ABCA3, OR51E1, IQANK1, TRIM62, PRDM12, PELI3, SLC6A12, FLNA, NAA25, ST3GAL1, SORBS1, TCFL5, LOC102724594, NFE2L3, RILPL1, ADARB1, ERICH2, RAB23, KLK11, LOXL1, PRSS23, ZNF70, GCOM1, SORD, BMS1, BCL6, EEPD1, MYL6B, WDR45B, EIF3B, DRC10, WDR54, MED1, FAM234B, CHI3L1, TNNT1, SLC41A1, LIMCH1, SLC45A1, PTPRU, RAB36, DBN1, AXIN2, PLEKHA8, ASCL2, LPGAT1, APOBEC1, SLC48A1, OXTR, LY6E, SLC24A1, OR2I1, ZNF473, KLF1, DUSP10, UGT1A6, MUC20, ZNF766, RNF39, UNC119B, ITIH6, HYAL2, RCBTB1, REEP6, TMEM158, HEATR6, SMARCAD1, ACTR3B, ZNF284, GAN, WDR24, CCDC3, SMKR1, SAXO3, APMAP, JRK, ARHGAP23, DRD1, DHCR7, AMOTL2, SLC5A9, NOLC1, MAPT, IGF2R, AARS1, XPOT, CFAP61, ELFN2, ZNF322, MOGS, CSNK2A1, SLC12A2, TOR1AIP2, MYH4, WTIP, TYRO3, FAIM2, SMIM10L2A, PTPN14, KIF1B, GPSM1, ALDOC, KRT80, ELOVL7, KRT7, CD46, TTC8, SOCS7, TMPRSS3, RNF6, SLC23A2, KIAA1586, RTN4R, SLC6A20, CLIC3, TGFBR3, RPE65, LAMP3, ANXA9, CRABP2, TTC23L, ZNF451, GID4, INVS, LEMD1, TFAP2C, BMP4, TOMM5, ABHD6, KLF11, XPR1, FTO, GEMIN5, TNNI3, TRPC1, EVA1A, FJX1, NRP2, SMYD5, SLC16A4, COCH, GPRIN1, MYH10, EN2, TMEM43, BHLHE40, GCLC, HDAC3, SLC22A31, MSX2, ANGPTL4, JAG2, ACSL4, ME1, ALOX5, RHEBL1, PEX5, PRSS22, YIPF7, CAPS, SLC35F3, ZKSCAN1, ZNF319, SNX25, TMEM245, DCBLD2, DVL2, PRNP, BAIAP2, NKD1, MBNL2, FAHD2B, SMARCA1, RGS17, UBD, CCNJ, PFKFB4, AIG1, TTC19, GSTM3, KRT6C, STC1, ACO1, ZNF445, PIK3AP1, FAM241B, SF3B3, ABTB3, ST3GAL2, BACE2, PCDHGA7, APP, EXTL3, FNDC10, ARHGEF3, DSE, TBC1D16, SLC5A3, ZFX, UBE3D, BMP7, SLC68A1, ZNF543, KDM4A, CD99L2, CCSER2, GPAM, VGLL1, GJB4, L3MBTL1, LIMK1, FAM53C, LCA5, ALOXE3, MRGBP, IGFL4, IGFBP3, KCTD21, TUBGCP3, PAH, FXYD5, EXT2, PPP2R3B, SLC25A21, KBTBD6, TTLL1, ASIC1, TNFRSF12A, GPAT4, CEMIP, CDC14B, MAPK15, TDRKH, FAN1, IL37, ALDH4A1, NCAPD3, DACH1, FUT9, EPDR1, KRT4, TESC, DARS1, RBPMS, LDLRAD3, KIAA1958, ZNF19, DRC4, THNSL2, NEIL2, CFAP46, CADPS, ALOX12B, DNAAF3, A4GALT, FAM227A, B3GALNT2, SLC19A1, SYNPR, PTPRN, NTSR1, LAPTM4B, OXGR1, LZTS3, CMTR1, PCBP3, ZNF287, WIPF3, EPHB1, HSPA12A, NPSR1, STRA6, SLC4A3, PLAG1, ATP13A3, ZC3HAV1L, GYS1, NEK4, VSIG10L2, SFTA2, CLDN1, C1orf198, B3GALNT1, CEP250, WFS1, MCFD2, UBE3C, SLC29A1, E2F6, CKMT2, CROCC, CDK6, ALG9, CFAP263, TRIM16, SLC15A4, PLK5, SLC29A4, DLX3, MED20, ANO6, CMTM6, ZNF227, CCR9, ELOVL3, APLF, MTAP, STK31, PRSS54, LRRC42, STX1A, RYR2, FHL3, UBE2D4, ZNF718, GALC, ZNF354C, P4HA2, TTC5, CRELD1, GLIS2, ALPK3, RETREG3, UGT1A5, IFT22, EMC1, ZNF274, RBCK1, ZMYND15, TMEM185B, TMEM151A, SLC38A2, FAM86B1, IMMP2L, TMED8, ZNF239, HAUS6, HMGA1, KCNK7, SPATA31H1, ARK2C, TBC1D4, MYRFL, PHACTR3, HS6ST2, HAS3, NUP58, WDR27, SCRN1, SH2B2, WDR44, LAMB3, ASCL5, FOCAD, TEX101, XPO5, TIGD1, TRIM29, AMIGO2, CFAP53, THAP8, CPB2, SMG8, HEPH, PRPS1, LRSAM1, PRPF4, SCN5A, GOLT1A, AGTPBP1, WDR35, MSLN, MEX3A, PLEKHS1, RAB40A, TNFRSF21, MTURN, PGAM4, ASB4, LDLR, ENPP5, SPEF1, DSG3, OTX1, ORAI3, GLB1L2, SLC44A5, SERPINB2, CHAC1, TRIM65, SPTBN5, REN, GPR63, CASK, CRKL, CHD5, SDHC, ADORA2B, CMTM7, TRPV4, GRIN2D, FOSL1, DKK1, FBXL2, UHRF1, PHLDB2, KLRG2, ZZZ3, AHNAK2, DNAH12, ULBP3, FOXD1, MSANTD4, CUL7, ZBED8, SLC6A4, EDC3, SBF2, RDH10, ZNRF3, FAM217B, SLC13A3, IGFL2, ZBTB6, ANKRD29, INPP5B, TPPP, BLCAP, FAM91A1, SEMA4B, LRRN1, ATP13A2, ZNF551, APLP1, MOCS3, CHRNB1, LRCH1, SEC14L2, KRT6B, SLC12A4, ACLY, CACNG4, ARID5B, SLC39A10, NCDN, UNC5A, PLXNA1, FOXRED2, RAI1, OSCAR, ERRFI1, PGAP1, ZNF765, BCL2L1, NUP188, SLIT1, GRIN2B, PLCD4, CTPS1, BSN, GPR158, MGAT5, EARS2, DGKG, ZNF48, PELI1, POGK, LRATD2, TMEM67, SULT2B1, ADGRF1, ZNF550, ZNF527, PFKFB1, GUCY1B1, PDK3, STT3B, PARG, EYA3, SEMA4C, ZNF180, NDRG4, SLC39A6, RTL10, ZNF8, CALCOCO1, CLSTN3, BBS12, ST8SIA6, ETV4, USP44, SAXO5, PRR3, MAP2, NEFL, GLI2, PALM3, TNFRSF1B, NEDD4, TSPAN9, AKAP12, C1GALT1C1L, TAS2R5, RGPD5, FADS3, TIMP4, NRIP3, OR10H1, ADAMTSL5, ZBTB14, ITGA6, DPYSL4, B4GALNT1, TLCD5, ST6GALNAC2, KRT18, PANX1, TSEN15, RBMS2, TRUB1, CAVIN1, CBARP, EFR3A, RHOBTB2, NCMAP, GPT2, DPY19L1, AACS, GRK3, LYPD5, CEP76, KDM3A, KDM1A, ACP6, ASPHD1, PRMT3, ZUP1, LYRM1, PNPLA3, GDPD5, FNDC4, TRIB3, CLTCL1, AHRR, VCL, MPP3, ACSL1, DDIAS, TMEM150A, BBS10, DBNDD1, GLG1, ALKAL1, FECH, CILP2, IQCH, TGFBR2, ATG9B, RPS6KA2, FRAS1, GDPD1, ASMTL, WFDC10B, MTTP, ZNF778, ZNF558, ICOSLG, C1orf116, SLC11A2, NPLOC4, KLK6, KLF7, LRRC8A, ZNF285, AOAH, PAX8, FAM13A, TGFB3, KCTD17, CCDC40, ABCE1, THNSL1, ZNF280C, TNFRSF10B, SCLY, CD164L2, PIK3C2A, TCTN2, BCAM, PACC1, SENP2, SDC3, PM20D2, GNB5, RAB6B, TNKS2, CSNK2A3, PCYT1B, FAM120C, DUOXA1, ERO1A, VEGFA, MAPK12, CGREF1, ERFE, PDLIM7, GALNT6, ADAM21, NANP, SEPTIN3, ANXA3, POU4F1, UBASH3B, DMKN, DRAM1, TAGLN3, MSX1, ARMC9, CRABP1, ODAM, ABCB1, PDE10A, CLDN10, EPHB6, LMLN, PIAS3, ISYNA1, CPNE7, PSAT1, NUP160, CCNO, TRNP1, CAVIN3, ENO4, ALDH1A3, CPD, KCNK5, FKBP9, GPR137B, OSBPL9, PERM1, SFXN3, GMPR, ARMH4, CEP19, CYP2F1, WWTR1, ANGEL1, FAM131C, WT1, AMN1, RIMBP3, MATCAP2, ANKRD13B, IGFBP1, SMOC2, GPC1, ATG16L1, ACTN1, VSTM2L, TPBGL, NCEH1, TWSG1, NDP, CCP110, DUOX1, CCDC77, MAST1, SINHCAF, FSTL3, SHISA4, CCND1, CFAP300, SCAMP1, MAP6D1, TACSTD2, SOX9, NAT10, POMGNT2, RADX, LLGL1, ADISSP, AQP2, TMEM123, RHCG, HACD1, CDC7, ANKZF1, UGT1A10, CABP1, PKD2, LARP6, LDLRAD1, RELL2, XPNPEP3, GRB10, LRRC20, MCIDAS, MROH2A, IFT56, ADAM9, PGAM1, ATR, FAM53A, TSSK6, ANKRD46, FYN, TNFRSF19, GPR27, CEP170, HYDIN, ZNF695, ERCC6L, ZNF146, EPB41L5, SLC30A2, GAPDH, KRT13, BTN1A1, RHPN1, ATP6V0E2, CX3CL1, CXCL6, PRR18, FAM216A, HSDL1, TNFSF15, CLBA1, MXRA7, URB1, SERPINA5, PAX9, ZNF749, KLC3, SOX8, DZIP1, PCP4L1, PFAS, FZD6, LIPG, MPZL3, PODXL, NBPF3, HSPG2, DHX40, TM2D2, PLAAT1, SLC27A1, BAG2, ZNF114, MORN4, MYRF, TFF2, ABHD4, PREP, GTF3C3, KIAA0040, SLC9A7, KIF1A, OVGP1, DPEP1, DGAT2, GNPDA1, PLAU, CAMKV, CFAP251, NMB, FBXO44, PALB2, CYFIP2, STMN3, ANKRD1, HSD11B1L, TCAF1, WDCP, ENO1, SIX4, KHK, GPRC5A, GDF15, SLC2A12, SLC4A11, IRX5, DIRAS2, MLLT11, SLCO3A1, KLHL17, ULK2, IPO7, MAP3K20, MBTPS2, HACE1, RUBCNL, TNFRSF10D, MAB21L4, AQP5, GDAP1, PARD6B, TULP3, SNTA1, TM4SF4, PIK3R3, EXOC2, HS3ST1, NEU1, CDKL3, FBXO15, ZNF185, CAV2, TP53BP1, FBXO21, FHOD3, MEST, TRAF5, C2orf15, IFFO2, KLK7, CD44, MYEOV, UBFD1, ZNF318, DUSP4, CAMSAP2, BMAL2, MET, ZNF45, CEMIP2, ABCC1, PIGA, LRRC73, MTBP, RANBP6, ZBTB26, SCAND3, RNF183, PTCD2, FAM171B, NUP205, TM7SF2, SKP2, B3GALT6, ZNF222, TXNRD3, TNFAIP1, PRKD1, RIPK4, NT5DC3, MYC, SMIM10L2B, DPCD, RFX5, SULT4A1, TRIM32, SETD7, LRP5, GSTCD, NPHP1, GAMT, RIN1, CBX2, SLC19A2, CASP2, OSBPL10, KLC2, ZNF391, PSMD5, ZNF74, NRCAM, SLAIN1, WASF1, MACC1, GVQW3, NETO2, ZNF25, PODXL2, SNAPC4, FRMD5, CSPG5, NXN, CTNNB1, PLOD2, GDF11, GTF3C1, AMZ2, FSCN1, RTN2, LARGE2, INTS7, SH3BP5, P4HA1, FOXO3B, C6orf15, PNMA1, ALDH3B2, EBF2, RGS11, SCN11A, HBS1L, GSDMA, INTS13, GAPDHS, API5, STX2, ZNF174, FHIP2A, LCA5L, DUSP14, ITGB8, ARVCF, FBXO2, SEMA4F, SH2D5, NKD2, UBXN7, SLC52A3, VASN, FUT8, ALDH18A1, SARM1, GARIN5A, CPNE1, PIR, SLC46A1, OTUB2, WWC2, AZGP1, SMTNL2, TTYH3, TNFAIP2, ZDHHC9, GLS2, CPA4, GALNT11, GSAP, FOXJ1, WNT8B, VNN1, PLBD2, CBFB, LRP8, BCAN, CDYL2, PIP4K2B, AMFR, ELOVL4, EPHA8, SLC35D4, JADE3, LY6G6C, TOMM34, RNF43, MELTF, DAPK1, BPHL, WNT3A, IRAK2, CDC50A, UBE2H, NOS3, TGFA, NUP155, TWF2, EPHX4, GIT1, IL20RA, IPPK, APOA1, LRIF1, INSIG2, USP6NL, RGL3, ZNF337, ADRB1, LOC102723996, ZNF845, SEMA3A, TMEM181, PTGES, KIF3A, ZNF850, PPM1J, DDN, DNAH2, GRHL3, TTLL4, SORL1, MDFI, MANSC4, LMBR1, ZSCAN2, KRT15, SPINDOC, KLK10, KLHL12, DNAAF19, CHST4, FZD4, BNIP3, TBX3, KCTD20, RHBDF2, SLC16A3, CSRP2, SMYD3, ENC1, BRD3OS, GRIP2, PCDHGB2, PHLDA1, HIVEP3, NPPC, GPI, SCD, LPL, MIMS2, SLC6A3, HOXB8, MGAM2, PTK7, F3, ORMDL3, PLEKHN1, FGF18, PRR36, PDZD7, UNC119, DDIT4L, ZKSCAN3, NUP133, ART3, REEP2, GOLGA7B, PLA2G15, PGC, KIRREL1, ZNF343, KIAA1191, KIAA1549, ABCG1, LDB1, PSAPL1, UBA6, ESYT1, CDH3, SAMD15, LHX6, MCM2, CCNY, BLACAT1, FGF19, RTTN
Column: mmc3.xlsx-3D_MG_Normal_RLE_FC_2_p_0_05-GeneID

Genes (1839): SFXN1, COLGALT2, ZNF527, CCDC148, PERM1, FHIP2A, JADE3, SLC29A4, TCN1, SSC4D, ITIH6, SLC39A6, MYH10, SLC22A2, NPNT, BNIP3, ZBED8, TNS4, RGL3, ST3GAL2, CLDN10, PACC1, SMLR1, DKK1, OBSCN, OBP2B, JRK, ITGA6, RAB11FIP5, POGK, GPR157, CHRNG, PUM1, FTO, SLAIN1, WIPF3, ELOVL5, SLC4A11, HACE1, GOLGA7B, ACLY, NAT14, URB1, LDLRAD3, TGFBR3, TSEN2, KLK10, DYRK3, RHBDF2, IGFL4, ACSL4, CACNG4, ULBP1, LRRC46, PFKFB1, TRIT1, ANKRD1, PPP1R3D, MGAM2, NUP98, NXPH4, SOX12, QPCT, NTRK2, IGSF9B, PCDHGA7, SRR, MTMR12, SLC16A4, ACTR3B, SCG5, GNPDA1, NKD1, NUP133, RBPMS, ZNF25, ZNF185, DDIT4L, ADCY3, GALNT18, REN, NFE2, SH2B2, LMLN, ANO6, NFE2L3, MYC, ZNF70, LYPD5, CSPG5, LRRN4, PDE12, LY6D, FGFR1, MAP3K7, PEG10, RHOBTB2, EXT2, SLC2A1, SIM2, P4HA2, ULK2, GAD1, TMEM43, NAT10, ZNF227, PFKFB4, MYL6B, WDR45B, TANGO6, PSTK, MBNL2, SLC68A1, KIAA1586, TTYH3, TINAGL1, STXBP1, DVL2, FAM89A, LYRM1, EFR3B, KLK13, SPIN3, TTLL13, EPHB1, SLC35D3, EFNB3, C6orf15, CD99L2, HOMER1, SRGAP3, SMG8, PTCHD1, BBS12, PTPRN, TIMP4, NRIP3, ZNF718, BCL2L1, GLI2, WASF3, MXRA7, SLC30A3, ALKBH6, FAM91A1, MSLN, AGTPBP1, TNKS, RNF24, VPS18, FAIM2, SLX4, SFTA2, ARMH4, GSTT2B, ARHGDIG, FBXW11, DNAJC18, GSAP, GAPDHS, ST8SIA6, BOK, C1orf216, JCAD, ANXA9, WWC1, ANKS6, MLXIPL, DACT1, SNTA1, VSTM2L, MAOB, IRX2, CAPS, TNFRSF10D, EYA3, FLNA, RGPD5, SMIM10L2B, CMTM6, STX6, TBC1D5, PIM1, KCNMB4, CREG2, PRR36, CITED4, CDC14B, FOXO3B, LRRN1, TRUB1, SH2D5, FAM171A2, APLF, SKAP1, PLPPR2, STT3B, DEFA5, CLDN2, GARIN5A, WNT7A, TP53BP1, ZNF146, GPLD1, POLR1B, ZNF766, GDAP1, MORN4, TCTN2, KRT75, TRAP1, SLC15A4, KCNH1, BSN, LRRC8A, DRC4, KRT6A, SMYD5, CLTCL1, ENO2, FABP6, TSPAN9, TMEM123, ABCB1, CFAP263, CEP85, ABTB2, ZNF45, ARHGAP29, USP44, ARHGEF19, LRP4, MTAP, JAG2, TNFAIP1, C5orf46, CCNG1, HSD11B1L, NT5DC3, ZUP1, CPNE7, SPTBN5, LIMK1, UGT1A10, CERS1, KRT4, NOMO1, NSMF, GART, TBC1D9B, INSIG2, TP73, ADRA2A, AASDHPPT, IQCH, CALB2, CFAP46, CASP2, RAB36, HAS3, HCAR1, GNA12, SLC5A8, KCTD11, PPM1J, C2CD2, AP3M2, HMG20A, EN2, C5orf24, TGFBI, APOA1, PTCD2, LDB1, MYO15A, STAU1, NLGN2, HACD1, KREMEN2, HLTF, AHRR, ANKRD29, LOC102724652, SLC7A11, NEFL, MYO18B, FADS3, BCL6, CUL7, VAT1, ANGPTL8, ERICH2, BACH1, SERPINE2, KLK8, GPSM1, SLC26A9, TMEM161A, G3BP1, SLC12A2, AIG1, TWSG1, ZNF558, NANP, REEP2, ASCL2, AOAH, NEIL2, TSSK6, TIGD1, LRIF1, EPOP, RAB23, KLC2, DEGS1, SLC27A1, TBC1D4, CYB5D2, PJA1, DLL3, PLK2, CBARP, GREB1L, SEC14L4, KHDRBS3, GPRIN1, IL17RD, DDX3X, F3, ZSWIM1, TDRKH, PEX5, ULBP3, SKP2, PITRM1, SPNS2, SOCS7, CYP2F1, RPE65, EIF4EBP1, NTF4, MLEC, TCAF2, DPY19L1, ATP13A3, ZNF391, ZKSCAN1, PACSIN3, TMCC1, CFAP53, BMP7, GRHL3, ATP6V0E2, KLF7, SMTNL2, TMEM121B, MME, ZFP90, BCAN, AQP5, ATP12A, FKTN, RNF39, PDK3, EVA1A, ANAPC1, WDR54, HAUS6, BMAL2, IL20RA, SCN5A, BPHL, GRIP2, ENC1, CCDC77, NETO2, DNAH12, CFAP251, ZNF180, BTN1A1, PCYOX1, FCHO1, KRT18, ARRDC4, TNNT1, FBXO21, CD109, HOXB8, ZNF239, CX3CL1, TNFAIP2, UBAP2L, ADARB1, ZSCAN32, XPNPEP3, TCF7, MRGBP, SLCO4A1, CPNE1, PHLDB2, SCAND3, NBPF20, TRIM5, ZBTB6, FAM13A, C8orf58, NEBL, C1QL1, BTRC, EXOC6B, PHGDH, TNFRSF21, S100A2, SPATA31H1, ABCC1, LHFPL7, NDRG4, SIX4, MDFI, CDH3, SMKR1, ISYNA1, STAM, SLC23A2, PPM1F, ERCC6L, AARS1, RTN4R, FHL2, ZFP30, PAX9, ZNF695, LAMP3, FAM53C, KRT16, SERPINB2, LAMB3, ABCC2, AREG, SLC45A1, TOR1AIP2, ZNF260, TXNRD1, DDHD1, GFAP, BLACAT1, TUBE1, LAPTM4B, EPHA8, ICOSLG, FBXL2, TTC19, IFIT5, PRMT3, ABCC11, ACO1, SYBU, PTPRU, ZCCHC18, ZNF623, ANKRD46, FBXL4, NMUR2, GGN, GBE1, IL1RAP, CSE1L, ZNF451, ATG16L1, TAGLN3, PPP2R5B, CBX6, SLC19A2, LMBR1, MEAK7, ZNF670, TPBGL, MMP7, MED20, KRT7, RRM2B, HS3ST1, DUSP4, LIMCH1, CLCN4, NRXN3, MIB1, UBR3, ZZZ3, ZKSCAN8, MOCS3, FZD7, CADPS, NOCT, SULT4A1, METRN, BHLHE40, TTI1, GSDMA, OTX1, ZNF543, PELI3, GAMT, SLC5A3, ETV5, CMTM7, KRT6C, ZNF14, ZDBF2, GLYATL1, APMAP, KCNV1, NMD3, TYRO3, SUSD4, PRSS22, IGFBP1, DMBX1, IFT56, PRSS54, FAM171B, ZNF850, GPI, SLC9B2, PKM, VWCE, ABHD4, GDPD1, EXTL1, NCDN, CYP26A1, INHBB, SETD7, SORL1, FAM241B, CEP68, PTPRN2, CCDC85B, TMPRSS3, TTC5, FJX1, IFT70A, PRAF2, PARD6B, NMB, CKMT2, PRSS35, TPPP, NAA25, TNFRSF1B, CCDC3, FAM131C, RAMP1, AZGP1, SP4, IPO7, KIAA1958, FAM53A, AJUBA, ZNF778, STRA6, NUP160, TLCD5, PGC, FRAS1, HEPH, GRB14, CIMAP3, SNAPC4, PPP1R3F, RAB6B, EXOC4, AGRN, IDE, ZSCAN22, RNF183, PIP4K2B, CLDN1, TXNRD3, NR1D2, PLAAT1, ZNF343, B3GALT6, PODXL2, BNIP3L, PM20D2, PTPN11, ROPN1L, IGFBP3, CTNNB1, FZD9, TBC1D16, SLC48A1, ELOVL7, KLLN, CLBA1, SUPT3H, ZNF559, ALDH1A3, TCEA2, KCTD19, TFAP2C, MTURN, AKAP12, PARG, DMKN, PUS7, THAP8, NAP1L1, SLC46A1, ZNF550, TENT4A, RPRD1B, ENO4, FUT8, FGFRL1, GSDME, MROH2A, DHX40, MAP4K3, ZNF74, FSTL3, TMEM158, AMZ2, ZNF318, CHD5, SF3B3, SH3TC2, GPR27, SEPTIN3, ELOVL3, VPS37D, KBTBD7, DDIT4, HS6ST2, ZNF445, TEX101, NFIL3, MAPK12, CFAP45, ABHD6, LCA5L, KDM3A, IFT22, JPT2, WTIP, E2F6, XPOT, PIR, SH3BP5, WFDC10B, PHLDA3, RADX, LLGL1, H3C6, TLL2, AMIGO2, DNAH5, RAET1L, LOXL1, HTR1D, OR10H1, DLX3, PFKFB3, TMEM9, CD70, ELOVL4, VGLL1, APOBEC1, ACER2, LPGAT1, ALDH4A1, P4HA1, RBAK, FECH, APLP1, TRPV4, TTLL1, SLC39A10, DPF2, CTXN1, TMEM184B, TESC, GYS1, OSBPL9, GID4, AK4, PFKP, GLG1, TTLL4, WDCP, STK31, FBXO15, PROCR, URB2, CLDN16, ZNF765, VASN, CCDC40, MSANTD3, IRAK2, SLC41A1, ZNF184, ABCE1, CCDC28B, PELI1, L1CAM, S100A3, DCBLD2, INVS, SHISA4, SFRP5, PPARG, FNDC10, TM2D2, SMIM10L2A, LPL, UBE2D4, RPS6KA2, POMGNT2, GNB1L, OR2I1, NRN1, PSAPL1, ISM2, IGFBP2, FOXQ1, ZNF234, RANBP6, TRIB3, ZNF287, ADAM10, CRABP1, THNSL1, FBXO38, ZKSCAN5, TMEM181, TFF2, AMFR, TTI2, RHCG, SLC9A7, ZMYM2, ZNF235, GPATCH2L, FYN, NPHP1, PRRG1, GPR158, IARS1, UBE2H, SPINDOC, SCAMP1, ADAM21, HSDL1, ODAM, RAB40A, CAD, GIT1, BRD3OS, WNT8B, WNT11, ENPP5, KLK5, SLCO1B3, GDPD5, MUC20, GLB1, CAMKV, SPEF1, PANX1, KRT6B, MANSC4, ZNF182, GAST, TMEM25, CCDC78, GEMIN4, FHOD3, FOXD1, PLCD4, ZC3H10, CA9, UNC119B, HASPIN, ARK2C, RAI1, RDH11, GPAM, PRAME, PTK2, FOSL1, NOLC1, SULT2B1, SNTB1, FAM234B, DGAT2, STX2, NAA80, PAPSS1, WNT7B, SORD, ALDOC, GSTCD, FGF19, PARP4, SEMA3A, LDLRAD1, MINPP1, BAIAP2, ANKRD13B, TSEN15, DUSP9, SH3BP4, SRXN1, TCAF1, NECTIN4, POFUT4, DPCD, ALOX5, LYRM9, LZTS3, CNNM1, SERAC1, ONECUT3, RSPH4A, IPPK, ZNF8, PLOD1, BCAM, CHRNB1, EFNA3, HLCS, ACTN1, MELTF, FAM120C, CLIC3, WWC2, LRP5, GUCY1B1, SAXO5, RRP1B, GRHL1, PODXL, FAM169A, EIF3B, ZNF155, TIGD2, ADGRF1, GLTPD2, CSF2, PIERCE1, GAL, CBS, PDE10A, RHEBL1, ADAM9, SAMD4A, PALB2, SEC14L2, WDR35, FBXO30, UGT1A5, GJC1, FHL3, INSIG1, CDR2L, PRKD1, NT5C3B, HYDIN, WDR3, KRT15, SMYD3, ZNF114, SLC1A1, GRB10, CLSTN2, ITGB8, TAS2R5, MPP3, PNMA2, THNSL2, WDR27, TRNP1, FBXO44, KLF1, NPAS1, SCD, LPCAT1, PLOD2, SEMA4F, DGKG, PSCA, SAMD15, RYR2, CD276, FAM86B1, NRP2, CBLN3, RTN2, RILPL1, NMU, ERMP1, APBB2, MAPK8IP1, SLC5A9, ST3GAL1, KCNJ14, KIF3A, DPEP1, MATCAP2, DBNDD1, ZNF19, PRR7, ANGPTL4, DOCK3, MBTPS2, PGAM1, ABCC10, LRSAM1, RBMS2, TUBB4A, MSX1, BTBD1, HOXB9, PATL1, SLC44A5, CCR9, TMEM132A, VNN1, TGFA, PGAM4, NOTUM, PHACTR3, BACE2, BICD2, PAM, TMEM178B, SCD5, ELP1, DENND5A, DUOX1, MYRF, KCNN1, LY6E, ASPNAT, SMARCA1, BOP1, PPP1R2B, DRD2, KLHL17, PKD2, ARID5B, SMOX, SERPINA5, FZD6, DTNB, EFNB1, CAVIN3, UBXN7, GRIN2D, DUOX2, HOMER2, PRR18, TM4SF4, PLEKHN1, PDP1, RNF128, PRSS23, LDLR, TFAP2A, TMEM132B, PCTP, CDC7, MLLT11, HEBP1, FOXJ1, CLDN12, BMS1, ASPHD1, RIN1, F2R, STC1, HABP4, ADAMTSL5, NIPSNAP1, KPNA5, PRKCG, ATR, DNAI3, MYT1, TTC23L, RNF141, TM4SF1, ANXA10, INTS5, ANKRD16, PRDM12, ZNF629, DSG3, EBF2, LMCD1, GAN, EPHA1, SCGB2B2, CXCL6, CRELD1, GNPAT, ME1, MPP2, TRIM65, ALCAM, CHST4, CCDC183, GALC, ZBTB26, EARS2, TMOD2, SLC4A8, TMEM198, TH, USP6NL, TRAF5, LEMD1, SLC4A3, ST6GALNAC2, CAMSAP2, TMEM92, PCSK9, CYP4X1, SLC6A6, C1GALT1C1L, RUBCNL, CSNK2A1, MTCL1, INPP5B, ZNF449, CSRP2, FAM234A, FGFR2, ZNF749, TMEM179, CALB1, SEMA4B, ZMYND15, KDM4A, NPPC, LAMC2, CABYR, GLS2, MMP17, TTPAL, ZNF616, GGA2, KCTD20, CEP250, SDHC, RCBTB1, SHOX2, UGT1A4, CABP1, KLC3, EGLN3, TIMELESS, AP3M1, SYN2, CAV1, RGS11, SMOC1, DHCR7, DDHD2, IL33, FAM227A, ZNRF3, CBX8, DNAJC6, CPA4, ALDH18A1, RFX5, PFAS, GSTM3, ANOS1, OSBPL3, STX1A, FXYD5, SLC25A21, FYTTD1, NEDD4, GTF3C1, KHK, KRT13, ZNF398, CYSRT1, LOC102723996, NLN, WDR19, CEP72, APLN, CIBAR1, CAVIN1, MANBA, EGFL7, NUP188, FAM86B2, C1orf116, INTS7, MYRFL, NOS3, MORC4, STC2, TSACC, DPYSL4, ABI2, MSX2, PTPN13, ZBTB39, EPB41L5, UBFD1, EMC1, TRPC1, FRMD6, TRIM32, KIFC3, ZNF281, PNMA1, OBI1, KIAA1549, PLEKHA1, UBE3C, ZDHHC9, PIK3C2A, DUOXA1, IGFL2, NUP205, TRIM28, PLD6, ALPK3, SLC5A4, CCNO, SLIT1, CCDC170, RAB3B, ABCA13, EXOC2, SAV1, MTR, PSAT1, HEATR6, RDH10, RGS17, PLA2G15, EPHX4, TSR1, MACC1, PLEKHA8, B4GALNT1, PLEKHS1, KCTD21, WDR11, HBS1L, NQO1, TRIM29, ADRB1, KBTBD6, CDKL5, GMPR, ASB4, GCLC, TMEM245, CRKL, TMEM151A, ZDHHC20, DUSP6, FGF18, FSCN2, MTTP, GALNT6, EPB41L2, KDM1A, PPT1, ARHGEF3, KICS2, FZD3, TRPC4AP, NEK4, TNKS2, MAB21L4, SYNPR, AACS, INPP5F, ABTB3, AQP2, HSPA12A, MAPT, TNFSF15, SCRN1, MED23, ANKEF1, NID2, EPHB6, POLR3A, FEZF1, EEPD1, SNCG, CDKL3, FZD4, AUNIP, KCTD17, KIF26B, MAP6D1, PRR3, MCIDAS, OSBPL10, CYP2U1, CDK6, ZNF354C, SLC6A4, IMMP2L, MMP1, NCAPD3, LRRC73, TTC9, MAPKBP1, SEMA4C, UHRF1, TMEM150A, MSANTD4, PAH, LAMC1, PITPNC1, FAHD2B, ZNF311, IGF2R, CD164L2, ZNF668, KLHL21, SOX8, SCARB1, SOX9, AP1S3, UNC93A, SYT12, FAM131B, ACKR4, GLB1L2, WWTR1, PIAS3, WT1, AMN1, SLC19A1, KIRREL1, CGREF1, SFXN3, CFAP61, ADISSP, GEMIN5, NINL, CFAP70, SPOCD1, CCNY, CEP76, ARHGEF39, VTCN1, ANXA3, LRCH1, EXTL3, CSRNP2, EREG, PTCHD4, GRK3, ZNF319, GOLT1A, DDN, UGT1A6, KLK6, CAVIN4, SLC22A31, ORMDL3, RETREG3, PCP4L1, PKIA, TGFBR2, CTSH, PIK3R3, OXTR, MOGS, CYP1A1, ORAI3, PLXNA1, ZNF589, CHPF, CHAC1, GEM, ZNF132, CAMSAP1, HSPA4L, GNS, MTBP, STRIP2, ATG9B, UNC119, DEAF1, FOLR1, GALNT11, TRIM16, LHB, HP, ZNF174, WNT3A, TNFRSF10B, WDR93, GRINA, ESYT1, CDYL2, KIAA0040, IRX5, SMIM29, KRTCAP2, NRTN, RADIL, SAMD8, STK32C, MYLK4, NUMBL, TMPRSS5, CCDC127, PLEKHB1, TM7SF2, FUT1, HES7, MGAT5, HSPG2, PRPF4, KLK7, ACSL1, ELMO2, TMEM139, ZNF274, PLAG1, INTS2, SCLY, PIKFYVE, DNAH2, SLC25A27, TTC12, ILDR2, TNFSF9, IFFO2, KCNK7, FAM216A, SBF2, GPT2, MYOF, NCMAP, ZNF286A, XKRX, KCNK5, SLC16A1, SNN, ETV4, NTSR1, PALM3, ZNF322, ZFP2, PTPN14, DSE, PCDHGB2, UBASH3B, CALCOCO1, CASTOR2, SLC35D4, VEGFA, ZNF488, SORBS1, IGF2BP3, PGF, PREP, RFWD3, A4GALT, UBD, SLC29A1, PDLIM4, LY6G6C, CXCL11, PIGA, NRCAM, EPHA2, KRT80, MPZL3, PLIN2, ELFN2, TGFB3, LCA5, STUM, TNNI3, MTHFD2, RTL10, TGM1, TRIM62, MYEOV, CYP2S1, WFS1, RHPN1, C2orf15, GCOM1, KAT7, ADAMTS19, FAM186B, TMEM185B, API5, FLNC, DNAAF19, ARVCF, ZNF285, PRPS1, KIAA1191, PEX19, SPIRE1, GVQW3, RNF43, PSTPIP2, PTK7, SLC2A12, LPO, ZNF845, SLCO1B1, GPR137B, CEP19, TFR2, GAPDH, FNDC8, SINHCAF, FOCAD, ETS2, GJA3, TMED8, SLC11A2, CHML, OR51E1, UGT1A1, PHLDA1, CCNJ, SLC13A3, CD46, TNNC1, HEMK2, CDKN2A, FAN1, SARM1, SLC16A13, DUOXA2, TCFL5, BAG2, CEMIP, DOK7, GTF3C3, ALOXE3, FAM3B, LOC102724594, COCH, DRAM1, HIVEP3, AQP6, IQUB, AMOTL2, DAPK1, GRIN2B, PIK3AP1, MYH4, FADS2, NATD1, GARNL3, C2orf66, POU4F1, ZKSCAN2, STK33, TTC8, ANKZF1, GLS, DRD1, EDC3, UNC5A, PCDHGB7, TPST1, KIF1B, PAICS, PCYT1B, LIF, SDC3, UBE3D, CDC50A, KLF11, AHNAK2, SLC30A2, ELP2, CRABP2, LDHA, TBX3, PLXNB3, GLIS2, MAP2, IPO5, DKK4, RAC3, ZNF284, PPM1H, KLRG2, EFR3A, GPR63, MAPK15, CDC14C, CFAP74, NDRG1, MAST1, SIX2, SRGAP2, TDP1, FBXO41, CLSTN3, FAM217B, PSPH, CBX2, EPDR1, NPLOC4, ZNF416, SLC16A3, LRRC42, SERPINB7, LRIG1, IPO9, LRRC34, TIGD3, LHX6, B3GALNT1, GJB4, ENO1, RNF223, TMEM221, POLD1, ANLN, CAV2, FRMD5, HDAC3, CCND1, TNFRSF19, PPL, HYAL2, OSCAR, TOMM5, RBCK1, RIPK4, ATP11A, NKD2, ZBTB33, ASMTL, SLC35B2, LRRC20, MEST, ALOX12B, LGR5, DCUN1D3, LMTK3, PIP5KL1, FUT9, COPG2, XPO5, SENP2, DDX20, LRRC8B, RTTN, OTUB2, RLBP1, CPOX, GPAT4, PLBD2, NPSR1, DOC2B, UGT8, C1orf198, SUN1, UGT1A3, SLC52A3, NDP, ZKSCAN3, SNX25, NOTCH3, CMTR2, KLHL12, LAMB2, LIPG, AXIN2, RAP2B, ZNF280C, MEX3A, FIGNL1, ASCL5, GTF2E1, DBN1, TPD52L1, TUBGCP3, ABCA3, PHC2, CPD, DACH1, CILP2, FBXO2, TMEM267, NCKAP5L, WASF1, YEATS2, NCS1, CTPS1, GPC1, NCEH1, OXGR1, ALKAL1, WDR24, BMP4, ABCG1, TMEM64, IQANK1, OVGP1, RNF224, TOMM34, CYP1B1, ARHGAP23, SLC38A3, LYZ, ZNF525, ATP13A2, PLAU, ZC3HAV1L, POLH, FKBP9, UBE2O, ZNF420, ZNF222, CASK, SLC6A20, NT5DC4, PLK5, MCM2, TRIM23, DUSP14, FNDC4, RNF216, NUP43, SHISA8, MTHFD1L, ASIC1, ADRA2C, FSCN1, SLC22A3, DSC3, SLC12A4, PDZD7, PRSS2, CMTR1, NBPF3, KLHL11, STK39, ZMAT3, HILPDA, TYSND1, ULBP2, SLCO3A1, CYFIP2, LRATD2, NUP155, RIPPLY3, CADM4, MAP3K20, GULP1, PRNP, TACSTD2, ZNF473, PHF6, NMNAT2, CSNK2A3, ZNF596, SCN11A, KIF3C, PLEKHG4, DLG5, ERRFI1, THBS2, PRSS1, PPFIA4, WDR36, TOP1MT, CEMIP2, SLC6A12, GNB5, CHI3L1, PGK1, PSMD5, ARMC9, ALG9, UPK3A, CCSER2, DARS1, TWF2, CLPB, RWDD2A, PCBP3, YIPF7, LARGE2, EEF1A2, VCL, MAP7D2, MALRD1, SRRM3, DPYSL2, TNFRSF12A, RELL2, IL37, ELFN1, SLC7A5, FADS1, CD44, CFAP300, UBA6, DZIP1, MET, LSAMP, PCMTD2, AP1M1, ZNF805, ZNF551, RNF6, TULP3, BTAF1, FOXRED2, UBTD1, SERPINI1, BLCAP, DNAAF3, ANKRD27, GJC3, ZNF790, HMGA1, PPP2R3B, DNASE1, WDR44, SIGLEC15, PTGES, ZFX, CEP170, RIMBP3, KLK11, DDIAS, SLC38A2, VSNL1, PAX8, APP, CCDC198, SLC6A3, KRTAP3-1, LARP6, CPB2, ZNF48, ITGA5, MIMS2, TSPAN5, PALD1, ACP6, DUSP10, GABRP, GDF11, L3MBTL1, STMN3, CALCA, SLC24A1, BBS2, MCFD2, LRP8, BBS10, ART3, KIF1A, B3GALNT2, PNPLA3, GLDC, PPAT, ERFE, CXCL16, CBFB, ZBTB14, SMOC2, GDF15, CCP110, ZNF530, EHBP1, REEP6, ALDH3B2, NEU1, NOMO2, NXN, HSF2, ZCCHC12, CDON, PLAAT3, EGLN1, GPRC5A, SCML2, STK26, ZSCAN2, INTS13, SLC35F3, CLDN9, ANGEL1, CROCC, PAQR7, CACNA2D3, SMIM3, LRAT, XPR1, LRRC8E, BICD1, DBP, LGSN, ADORA2B, ERO1A, BTBD3, VWA2, TMEM67, PGAP1, NUP58, TNFRSF10C, MED1, ZNF337, PDLIM7, PHKA1, DIRAS2, VSIG10L2, SYCE3, DRC10, PFKM, SLC9A3, SMARCAD1
Column: mmc3.xlsx-3D_MG_Normal_RLE_FC_2_p_0_05-gene_sym

Paper: PMC10910304 (part 1 of 3)
